Paper: PMC11996848
Source: Rummagene, which extracts columns of genes from supplementary tables. Genes are given as human symbols even where the study used another organism, and not in the table's order.

Column: jci-135-186799-s114.xlsx-Figure_1E-Unnamed_0
Genes (40): BATF2, CSF2RB, CCL8, NCF4, ARNT2, IL2RA, CXCL10, ASCL2, IL15, SLAMF7, TBX21, IRF8, IL15RA, CD274, SLAMF8, TBKBP1, CCL13, BMAL2, CD40, SERPING1, IL27, MSR1, FAS, IFITM1, C1QB, MMP25, IL31RA, CD38, IRF1, HIVEP3, CXCL9, HLA-DMB, C1QC, SOCS1, CXCL11, TNFAIP2, TIFA, TNFSF10, FCGR1A, CD80
